Gene lists read by software from the paper's tables and supplementary files (Rummagene). Names were converted to human gene symbols, whatever the organism studied; row order is not kept.

Genes (76): DCTN2, POR, MLST8, RNASEH2B, SNAP23, PHAF1, KATNIP, PDXDC1, ASAP1, UBE2V1, PSMB10, AKR7A2, PGRMC1, DIP2C, RPSA, DEGS1, FMR1, CRTC3, SRRM3, ABCD1, ADAP2, ELP5, PSD, PI4KB, EPOP, U2AF1L4, SLC4A8, B4GALT2, CDCA7L, TMEM132A, SARDH, ROBO3, RCHY1, CFD, PLAT, INPP5F, TMEM115, CFAP20DC, ATP2C2, DNAJC14, RNF185, NUDT4, DDRGK1, KLHL17, AP3S1, RPA2, LIMA1, CAP1, FAAP100, CTDSP2, GALNT10, CHST14, HMGCS1, SOCS6, PTOV1, MRPL15, TSPAN31, MRPS7, TADA3, GLOD4, SEMA4F, B9D2, RNASEH1, AMOTL2, POP1, WDFY2, CERS4, KCTD5, RHEB, SELENOK, APEX2, SPRR2D, SELENOW, USP2, ACAT2, YBX3
Column: mmc2.pdf-18-SLC52A2

Genes (77): DOCK7, NUP43, MRS2, RNF38, PLXNA1, DNAJC1, MRPL55, LAPTM4A, VSIG10, METTL16, UBL7, FAU, MCCC2, MIMS1, GNB1L, SLC2A4, POLD1, C1orf216, SFXN1, HIF1AN, PHLDA2, RMDN3, SMTN, ATP6V1C1, DHX34, UBALD1, ZFTRAF1, ESPL1, RDH10, PHRF1, COL6A2, REEP4, LRATD2, CCHCR1, TCEA3, ATP6V0B, EXD3, P4HA3, PRAF2, COMMD3, STK38, SLC35D2, C12orf43, PPFIBP1, ZNG1E, POU6F1, ATP5PD, PARP16, SSR2, TMEM268, MYH14, B4GALT1, PIK3C2B, ARSG, ZDHHC13, FKBP2, RNASEH2A, CAMLG, EPHA1, FKBP1B, SREBF2, SGMS1, MAT2B, WFDC3, COXFA4, MRPS12, NELFE, PCMT1, RPL41, FDPS, SURF4, EEF1D, PRKDC, DFFB, MAP1S, TUBGCP3, GM2A
Column: mmc2.pdf-19-ENSG00000139990; mmc2.pdf-19-DCAF5

Genes (71): CILP2, MAP3K3, LYPD5, PTPRE, RNF216, TMEM139, SLC25A12, SCARB1, ZSCAN2, NDUFA6, BMP7, KLHL30, NAGS, DBR1, ABAT, GHITM, ANKRD27, KIFC3, CKAP4, GINS3, POFUT4, ALKBH5, APOBEC3B, APBA3, SUN1, SLC35E1, RPLP2, ADCK2, CENPA, STK11, PMAIP1, ZFX, MED15, SLC2A11, TRIB2, NDUFB11, FDX1, RHOB, MAPK8, TIRAP, WNK2, C1QTNF6, SDF2L1, MRPS10, UQCRFS1, FRMD5, GLMP, ECI1, RP9, RTCA, RYR1, LAMTOR4, UBE4B, CTSZ, METTL22, FBXL6, SPEN, ARHGEF4, TADA2B, SNAI1, BCL3, PREP, TMEM127, PIM3, HDAC10, NEU1, ANKRD52, QRSL1, INPPL1, KCTD18, TSSC4
Column: mmc2.pdf-20-ENSG00000083845

Genes (72): HNF1B, HDAC10, FRMD5, CKAP4, MED15, SLC25A12, DBR1, MRPS10, TMEM127, INPPL1, PREP, BMP7, ABAT, WNK2, RTCA, QRSL1, CENPA, LAMTOR4, C1QTNF6, CILP2, SDF2L1, RHOB, RNF216, CTSZ, APBA3, ADCK2, ALKBH5, SLC2A11, SCARB1, RPLP2, TMEM139, UQCRFS1, TRIB2, SPEN, FDX1, METTL22, NAGS, NEU1, MAPK8, KLHL30, MAP3K3, TADA2B, NDUFB11, PTPRE, ANKRD52, ARHGEF4, TIRAP, SUN1, RYR1, ZFX, SLC35E1, ZSCAN2, GLMP, NDUFA6, BCL3, LYPD5, TSSC4, RP9, FBXL6, KCTD18, APOBEC3B, ECI1, KIFC3, GINS3, GHITM, UBE4B, PIM3, PMAIP1, STK11, SNAI1, POFUT4, ANKRD27
Column: mmc2.pdf-20-RPS5

Genes (72): MCC, TMCC1, WDFY1, RNF24, ENTPD2, YTHDF1, LDAH, GDA, ACTN1, IRF5, KLHDC8B, KATNAL1, GSTO1, SLC35A2, GPR137, NFKBID, SGF29, SC5D, COA8, AGPAT4, GJC1, MYO1E, DCAF4, TMEM208, NGFR, RAVER1, COG2, MXD4, KDELR1, CBFA2T3, PLEKHG5, CNPY2, ATP2A3, MIA3, SLC4A2, MARCHF8, ADCY3, NDUFB6, SLC27A1, MTMR2, NFE2, CLCN3, CTNS, NDUFAF7, SLC20A2, GARIN5A, RIPK2, IQSEC2, AHNAK2, SULT1A1, HOXA4, TEF, SUDS3, WASF3, JKAMP, PIGV, TBC1D2B, FHL3, CYB5A, RPS9, SGPP1, KCTD15, CYP27B1, MEAF6, MMGT1, TSN, CERK, FADS2, ZNF273, FAM174A, GCK, PKDCC
Column: mmc2.pdf-21-ENSG00000159131

Genes (72): MXD4, TMCC1, PLEKHG5, RAVER1, MCC, HOXA4, TBC1D2B, ENTPD2, ZNF273, WDFY1, JKAMP, GARIN5A, NDUFAF7, SUDS3, AHNAK2, CERK, SC5D, PKDCC, CLCN3, COA8, ACTN1, GPR137, YTHDF1, AGPAT4, KCTD15, SGF29, NFE2, KLHDC8B, RIPK2, MEAF6, GSTO1, MMGT1, SLC20A2, TMEM208, KATNAL1, IRF5, FADS2, WASF3, CTNS, MYO1E, PIGV, CBFA2T3, NDUFB6, SGPP1, GJC1, CYP27B1, SLC4A2, FHL3, SLC35A2, FAM174A, MIA3, COG2, ATP2A3, SLC27A1, CYB5A, SULT1A1, MTMR2, GCK, NGFR, TSN, KDELR1, ADCY3, DCAF4, TEF, CNPY2, RNF24, ORAI1, IQSEC2, LDAH, NFKBID, RPS9, GDA
Column: mmc2.pdf-21-GART

Genes (79): CCDC85B, CHORDC1, MYADM, TNFRSF12A, SLC25A39, AK4, RPS26, NKAIN1, CNIH2, PROB1, SETD2, RBBP6, NANOS1, NXPE3, SLC25A10, SAMD10, NAXE, EIF2B1, SIGMAR1, TNFAIP3, PRR12, UBE2Q1, VSIR, CTSH, TBC1D16, MSRB3, SLC7A2, CIMAP1B, LENG8, FOSB, PNKD, HIP1, SELENOO, ZCCHC12, SVBP, SCFD2, NDUFA3, SPATA20, VRK3, TM2D2, MAFF, SLC9A5, TTC39A, C8orf33, EMID1, SRSF3, AGFG1, GTF2F2, APBB2, FBXL2, SRI, LGALS7B, ITPRIPL1, PMEPA1, GPR137B, MFSD11, NEURL1B, PGP, ARHGEF35, TADA1, ZNF524, SCARA3, CYB561, METTL6, DEF8, TATDN3, WNT16, CYC1, ISOC2, EDC3, PLXNB2, FBH1, ZNF467, XPA, TPM3, LARP4B, ARHGEF17, RECQL4, ARHGAP44
Column: mmc2.pdf-22-ENSG00000151552; mmc2.pdf-22-QDPR

Genes (77): ARHGEF1, MRPL44, YIPF1, PTS, FOLR1, LRWD1, RHBDD2, CRYZL1, SHB, EFNA4, HCCS, WDR83OS, MGAT5B, CIAO2B, ERVMER34-1, CADM4, CHMP5, URB2, INTS14, ALDH16A1, MKRN1, SRRD, CORO1B, SYNJ2BP, ARID3A, LMNB1, KLF3, ATP5MC1, C1orf50, NBEAL1, LRRC28, TNNT1, ARL4C, METAP1D, PTDSS1, NOS3, EAF1, PLCD1, CCNO, TRIM39, OAF, SNX9, PITPNM1, SERPINA1, ATXN1L, PRELID3A, CALB2, VPS33A, RNF144A, PDLIM2, DYNC1H1, TNK2, REXO1, HNRNPC, CENPM, BIK, PRR19, NUMA1, SEPTIN3, ZC3H12A, C22orf39, PGAP3, SLC22A17, MTUS1, STOM, CDKN1A, GNE, WDR18, PIGH, JOSD2, UBE2R2, SMARCA1, TUBA4A, MRGBP, HOXB13, PPP2CA, TYW2
Column: mmc2.pdf-23-ENSG00000177981

Genes (76): TRIM39, TYW2, MKRN1, PTDSS1, SMARCA1, GNE, EAF1, CHMP5, HCCS, TUBA4A, SHB, SLC22A17, WDR83OS, CADM4, NUMA1, HNRNPC, MRPL44, HOXB13, KLF3, PPP2CA, ARL4C, PGAP3, CENPM, PRR19, SNX9, ALDH16A1, SRRD, STOM, WDR18, PITPNM1, INTS14, ATP5MC1, CALB2, PIGH, SERPINA1, ZC3H12A, VPS33A, YIPF1, DYNC1H1, NBEAL1, URB2, EFNA4, UBE2R2, MTUS1, TNK2, CIAO2B, MGAT5B, LRWD1, METAP1D, BIK, C22orf39, NOS3, C1orf50, MRGBP, ATXN1L, JOSD2, CRYZL1, PRELID3A, ARID3A, PDLIM2, RNF144A, CORO1B, ERVMER34-1, FOLR1, ARHGEF1, LRRC28, RHBDD2, CCNO, SYNJ2BP, LMNB1, PTS, OAF, PLCD1, TNNT1, REXO1, CDKN1A
Column: mmc2.pdf-23-ASB8

Genes (73): STRAP, VHL, PLEK2, CHP1, DCUN1D5, OCEL1, LYSMD1, RAB8A, RRS1, MFF, TOX2, DNAJC8, DOK7, RGL3, RHPN1, TSPAN14, ARL2BP, TSC1, KRT8, IL17RD, SRPRB, B3GAT3, DNM1, PRR22, GEMIN6, PDX1, ENO2, JOSD1, ZNF768, DGKQ, FN3K, ACTR10, SH3BP1, MUTYH, ZBTB48, MED25, KLHL22, ALG14, CAVIN3, ESD, NPAS1, RASGRP2, SIK3, MTFR1L, KLHL12, ZNF263, METTL2B, KLF6, ANGEL1, TMEM86B, CDKN2B, PERP, FLOT2, SAR1A, ADIPOR1, ORC6, TNFRSF10B, ALDH18A1, PPP2R1A, ADCY6, PDIA3, MYH7B, KIF17, NOG, SNX19, TTYH3, COL7A1, ITFG1, NDE1, SYBU, TFB2M, SEC23B, ARL4A
Column: mmc2.pdf-24-ENSG00000161800

Genes (74): GABRQ, DOK7, MYH7B, SAR1A, PERP, COL7A1, ALG14, MFF, SEC23B, ADCY6, DNM1, DGKQ, ENO2, CHP1, ORC6, KRT8, SIK3, TSPAN14, KLHL12, TFB2M, MUTYH, NPAS1, RASGRP2, CDKN2B, MED25, ZNF768, ESD, ANGEL1, ACTR10, SNX19, ALDH18A1, B3GAT3, LYSMD1, SRPRB, TOX2, SH3BP1, DCUN1D5, RAB8A, DNAJC8, JOSD1, ZBTB48, PRR22, PPP2R1A, METTL2B, PDX1, SYBU, TSC1, FLOT2, MTFR1L, CAVIN3, OCEL1, ARL2BP, RGL3, ADIPOR1, ZNF263, NOG, KIF17, IL17RD, ITFG1, FN3K, VHL, TNFRSF10B, PLEK2, STRAP, PDIA3, GEMIN6, KLHL22, NDE1, TMEM86B, TTYH3, KLF6, ARL4A, RHPN1, RRS1
Column: mmc2.pdf-24-RACGAP1

Genes (79): EIF6, DYM, TUBA1B, HINT2, UBE2C, E4F1, MAPK8IP2, DNAH1, NUCB2, COX20, PLEKHH3, SOCS3, VIPAS39, PITHD1, RPS25, CMIP, MPZL3, TUBB4B, PRMT1, MPG, ELMO2, PDE6D, HAUS4, ANKMY1, GTF3C1, DDX10, IFI27L1, FAAP24, TOR2A, C19orf12, ST3GAL1, MPZL2, EIF3A, NUMB, HDAC7, LPIN2, MPV17, HADH, MRPL12, GRWD1, TESC, CES3, MITD1, OTUD5, UPF3A, NDUFB7, ZDHHC24, DPH5, FAM81A, BCLAF1, KTN1, MLXIPL, PWWP2B, NUDCD3, POP7, GPD1L, SLC17A9, KLHDC10, GPR108, CSTF1, MAX, MFSD2B, UNC13D, CWF19L1, FAM174C, HCFC1R1, CERS1, TFR2, TMEM107, FOSL1, RTN4RL1, RHOG, TMEM61, ADAT3, SGK3, HDHD2, ATPAF1, ATN1, COMMD2
Column: mmc2.pdf-25-ENSG00000034713

Genes (80): HCFC1R1, ZDHHC24, EIF6, DNAH1, FAM174C, TUBB4B, ANKMY1, ADAT3, CWF19L1, MRPL12, FAAP24, HINT2, ST3GAL1, CES3, LPIN2, IFI27L1, MPV17, FOSL1, MAX, KTN1, RHOG, RPS25, GRWD1, DDX10, EIF3A, PWWP2B, HADH, ACBD6, TMEM61, ATN1, COMMD2, SGK3, FAM81A, DPH5, E4F1, PLEKHH3, GPD1L, DYM, COX20, PDE6D, SOCS3, HDHD2, POP7, ATPAF1, MAPK8IP2, MPZL3, HAUS4, C19orf12, UPF3A, MITD1, RTN4RL1, TUBA1B, MPZL2, CERS1, BCLAF1, NUMB, PRMT1, CMIP, NDUFB7, UBE2C, MFSD2B, UNC13D, PITHD1, MLXIPL, NUCB2, CSTF1, OTUD5, SLC17A9, TESC, NUDCD3, HDAC7, GTF3C1, VIPAS39, TFR2, ELMO2, KLHDC10, TOR2A, TMEM107, GPR108, MPG
Column: mmc2.pdf-25-GABARAPL2

Genes (78): FCF1, NOLC1, TPD52, TK1, MSMO1, STAT2, SH2D2A, THOP1, NEIL2, AGAP3, LOXL4, KCTD2, RFLNB, SUMO2, COQ10A, ZNF511, VSNL1, VCL, EIF4EBP2, IKBKB, DHX30, WNT10B, DYRK2, DUSP5, HKDC1, FIBP, EFHC1, UBR7, SETD9, EPHB3, PAXX, BHLHE40, TIMELESS, GPD2, ANKRD40, TOX4, NR1H3, TBCEL, ELOB, DIMT1, TOP2B, IFT52, ABHD17A, TNFRSF25, SMS, RUVBL2, COX19, TRIM11, BSCL2, FMNL1, STX12, ANKRD17, RALBP1, TTYH2, UBE2G2, TFAP2C, SUSD3, SET, SPATS2L, DEDD, CLDN3, MEIS2, GTPBP6, MRPS18C, TNXB, MAPT, UBP1, CKS2, TCF19, VPS26B, ARMH3, ATAD3B, CRLF3, ADAT1, NIPSNAP2, MTARC1, DCAF8, POLR1H
Column: mmc2.pdf-26-ENSG00000125656

Genes (77): FCF1, TTYH2, TFAP2C, DIMT1, RFLNB, GTPBP6, UBP1, EFHC1, ELOB, CRLF3, ZNF511, SUMO2, VCL, HKDC1, LOXL4, POLR1H, GPD2, TBCEL, IFT52, BSCL2, COQ10A, THOP1, EPHB3, NEIL2, VPS26B, DCAF8, MRPS18C, EIF4EBP2, NR1H3, TK1, TOP2B, ATAD3B, FMNL1, SUSD3, FIBP, ANKRD17, TNFRSF25, MSMO1, PAXX, SET, MAPT, KCTD2, DEDD, NIPSNAP2, NOLC1, TPD52, BHLHE40, TNXB, TRIM11, CKS2, TCF19, IKBKB, STAT2, SETD9, SH2D2A, CLDN3, ADAT1, SMS, ANKRD40, WNT10B, DHX30, VSNL1, UBE2G2, COX19, SPATS2L, RALBP1, UBR7, DYRK2, RUVBL2, ARMH3, ABHD17A, MEIS2, DUSP5, TIMELESS, STX12, TOX4, AGAP3
Column: mmc2.pdf-26-CLPP

Genes (73): EGFR, ECH1, PTCH1, PLA2G7, ACHE, HERPUD1, MAP3K10, RAMAC, UBQLN1, ERCC2, EGLN1, RPAP1, ARHGAP39, MMD, HIGD1A, MAP3K9, CSNK2A1, NAA20, FBXL15, MAPKAPK2, PTGES2, CCDC93, RAB11FIP3, PPP3CA, SNRNP27, OPLAH, MIDN, SQLE, DGAT1, RCL1, PLIN4, MSL1, NDUFAF4, GRAMD2B, FCMR, CA2, POP4, ZNF182, USF1, RHBDF1, KCNK3, METTL2A, MYORG, ESRP1, PTGER1, TRAPPC10, VIPR1, FNDC4, COQ4, SYNGAP1, ACBD3, MOGS, UNC50, NSUN3, TEPSIN, ACAA2, MAFG, COX10, ATG4B, SNRNP25, MRPL46, SETD6, ERF, MFSD12, RPF1, FBXO2, SCRIB, ANP32B, MAPK4, KBTBD4, E2F6, SNRNP70, GPAT4
Column: mmc2.pdf-27-ENSG00000117419

Genes (74): RCL1, FCMR, MYORG, RPAP1, PLIN4, RAB11FIP3, GRAMD2B, FNDC4, ACHE, CA2, MOGS, COQ4, ARHGAP39, OPLAH, UBQLN1, DGAT1, FBXO2, ATG4B, E2F6, ESRP1, SCRIB, SQLE, SNRNP70, COX10, RPF1, SYNGAP1, USF1, MSL1, UNC50, DHFR, ACAA2, KBTBD4, NAA20, POP4, CSNK2A1, SNRNP27, PPP3CA, MAPKAPK2, TRAPPC10, PLA2G7, FBXL15, ERCC2, VIPR1, PTGER1, TEPSIN, MMD, PTGES2, MAP3K9, MIDN, HIGD1A, RHBDF1, ECH1, EGLN1, GPAT4, KCNK3, ERF, MRPL46, MFSD12, MAP3K10, MAFG, ACBD3, NDUFAF4, CCDC93, SNRNP25, RAMAC, HERPUD1, NSUN3, MAPK4, ANP32B, SETD6, METTL2A, ZNF182, PTCH1, EGFR
Column: mmc2.pdf-27-ERI3

Genes (76): LAP3, DIP2B, TP53, MAT1A, WTIP, COPA, SLC9A6, PRDM11, GATAD2A, ABCB10, BTBD10, CFAP99, GNS, GPAA1, CMC2, RGMA, SSNA1, SLC25A16, SKIDA1, FZD6, NDUFAF6, NDOR1, MSI2, ZNF329, TBCA, RTF1, LTBP3, BCL2L13, PLEKHB2, STX3, MCUB, TMEM198, EXOSC2, ZNF207, COMMD4, DNAJB12, NOSIP, HOXB6, BCL10, TNNC1, TYMP, MAP2K4, TRIM68, PARP4, TTC3, ASPHD1, CDA, RBM4, CRY2, CYS1, PABIR1, TOMM40L, MISP, CTNNB1, MICU1, PHETA1, TMEM74B, TPMT, PLCB3, TRAPPC8, GMPPA, TSPO, TCF7L2, DRD4, RIN1, G3BP1, ETV5, DEPP1, RNASE1, TIMP2, RAB19, RGL2, OCLN, MSX2, DUSP7, CYBC1
Column: mmc2.pdf-28-ENSG00000271975

Genes (76): TRAPPC8, PRDM11, CRY2, TP53, GMPPA, TTC3, FZD6, BCL2L13, MCUB, MSX2, CMC2, TMEM74B, RAB19, OCLN, TYMP, MSI2, SLC9A6, GATAD2A, WTIP, MICU1, LTBP3, DUSP7, TPMT, NOSIP, TRIM68, MISP, PLEKHB2, NDOR1, TMEM198, DUSP14, SKIDA1, MAT1A, PABIR1, HOXB6, PLCB3, ZNF207, GPAA1, CDA, COMMD4, NDUFAF6, DRD4, TIMP2, PHETA1, CYS1, ABCB10, DNAJB12, CYBC1, STX3, BCL10, GNS, RGL2, SSNA1, ETV5, RBM4, DIP2B, ASPHD1, CTNNB1, EXOSC2, G3BP1, COPA, TSPO, LAP3, DEPP1, TBCA, TNNC1, ZNF329, TCF7L2, SLC25A16, MAP2K4, RNASE1, PARP4, BTBD10, RGMA, RIN1, RTF1, TOMM40L
Column: mmc2.pdf-28-RP11-383J24_6

Genes (71): GPR162, FAM177A1, CASP2, HNRNPUL2, NPIPB5, NOD1, EIF2AK4, AAMP, CDIPT, COASY, IL17B, CDC42, SRD5A3, PTK7, CLCF1, CHAMP1, RFNG, ZBTB25, CYTH1, ARPC5L, CCNYL1, HPS4, FSTL4, DKC1, TIMM17A, GLUL, SP5, TAF11, PYCR2, NMRAL1, CYP24A1, GMDS, QTRT1, NUP37, RRP1B, RBFA, FBXO22, MDFI, ZNF318, CHIC2, HIPK4, CIBAR1, CENPP, NTF4, TXNL4A, LASP1, ZC3H3, RNF44, ARHGEF7, PA2G4, IDI1, NALF2, FBXW2, TSNAXIP1, ZNF414, KICS2, TMA16, SAMD8, SHF, IL15, PIGP, DHX33, ZNF133, TIMMDC1, ECM1, FBXL14, AGAP1, NIN, MELK, TC2N, F11R
Column: mmc2.pdf-29-ENSG00000155760

Genes (72): ZC3H3, ARPC5L, ARHGEF7, TMA16, TSNAXIP1, CDC42, IL17B, CENPP, NPIPB5, PA2G4, ZNF414, CHAMP1, IL15, CDIPT, TAF11, SP5, ZNF318, SHF, ECM1, FAM177A1, CYTH1, GMDS, NUP37, HIPK4, LASP1, PAK6, TC2N, TIMM17A, IDI1, CASP2, RBFA, PTK7, ZBTB25, HNRNPUL2, AGAP1, AAMP, PYCR2, DHX33, PIGP, QTRT1, FBXW2, COASY, NIN, ZNF133, FBXL14, NALF2, TXNL4A, FSTL4, F11R, NOD1, RNF44, RRP1B, DKC1, CYP24A1, CIBAR1, MELK, EIF2AK4, CLCF1, TIMMDC1, HPS4, CHIC2, MDFI, RFNG, NTF4, NMRAL1, CCNYL1, FBXO22, GLUL, GPR162, SAMD8, SRD5A3, KICS2
Column: mmc2.pdf-29-FZD7

Genes (76): TFAP2E, FBXL12, RAB29, RAB40B, CYSRT1, H2AX, ALKBH3, IDUA, MYCBP, PKD1L2, GPR3, DHX32, SH2B1, ACP1, HP1BP3, RIMKLA, MTRR, SLBP, ALDH2, SERPING1, RRAGC, CLDN15, EED, BCORL1, PLTP, PSMG2, DERL1, SFT2D2, METTL9, VCAN, DYNLL2, PFAS, PSME3, SBF2, FBXO25, C1orf122, LRRC8E, SPTBN1, SBNO2, CSRNP1, CDIP1, CHST4, RPL30, INPP1, PHOSPHO1, NDUFB3, EIF2B2, CORO7, MRPS27, WEE1, HADHB, AGO2, EXOSC6, MED21, LPCAT3, ZNF296, MEX3C, LSM1, PEX13, NDUFB4, ZNF503, CDT1, ANKRD13D, WWC1, CYGB, BTN3A2, CCNA2, ERP44, POFUT3, PFN1, POLB, BICD2, UBAP1, ACOT7, ZNF652, RSPRY1
Column: mmc2.pdf-30-ENSG00000164096

Genes (77): CORO7, MED21, VCAN, CYGB, IDUA, POLB, SH2B1, MYCBP, PHOSPHO1, CDT1, SLBP, RPL30, H2AX, ALKBH3, HP1BP3, NDUFB3, ACOT7, WWC1, DHX32, EIF2B2, PLTP, METTL9, PFAS, PSME3, HADHB, POFUT3, BTN3A2, RRAGC, EXOSC6, MTRR, CLDN15, CSRNP1, ANKRD13D, WEE1, EED, PKD1L2, NDUFB4, PFN1, CCNA2, ALDH2, GPR3, ZNF296, LPCAT3, ACP1, CDIP1, ERP44, PEX13, DYNLL2, SPTBN1, PSMG2, ZNF503, LRRC8E, DERL1, ZNF652, MEX3C, CHST4, RAB40B, TFAP2E, C1orf122, BCORL1, SERPING1, CYSRT1, SFT2D2, RAB29, BICD2, MRPS27, RSPRY1, FBXL12, LSM1, SBF2, UBAP1, CISD3, SBNO2, INPP1, FBXO25, RIMKLA, AGO2
Column: mmc2.pdf-30-C4orf3

Genes (13): TMEM214, KLK7, MANEAL, SRSF1, CA11, PFKL, EFNA3, LAMC3, HSPA1A, KCNIP3, FSD1, WDR81, TIPRL
Column: mmc2.pdf-31-ENSG00000131981; mmc2.pdf-31-LGALS3

Genes (43): MEPCE, TSLIG3B, IER2, TRIB3, TRIR, KCTD15, CA11, HNRNPUL2, DOHH, ZNF48, NR2F1, HEXIM1, TLE5, PGRMC2, CADM4, MT-ND4L, FBXW4, MT-ND2, CELF1, PTPN12, IRF3, GANAB, MRPL41, NTSR1, INAFM1, FUS, IER3, PRPF19, TRIM41, PUS1, EHBP1L1, ZBTB12, ARHGAP11A, DLG4, LIF, MT-ATP6, TAB2, HS2ST1, GDF15, LMNB2, UBE2M, SLC39A7, DYNLL2
Column: mmc3.pdf-0-Gnene_symbol

Genes (42): S100A14, RPL22, ATF5, ZNF316, RBCK1, PRDX5, MDFI, KCTD9, UBE2K, FBXL19, H1-0, CLIC1, ERH, NUS1, CNTROB, MT-CO3, RANBP1, EEF1A2, HNRNPH3, KDM3B, U2AF2, NME4, NIBAN2, SENP3, FKBP8, ERP29, SLC75A1, KAT6A, RNF168, SLX9, MED4, GNL1, ADARB1, IRF2BPL, MT-ND1, ZNF664, DDIT4, ATN1, GTPBP2, SLC7A11, NUDT3, TNFRSF12A
Column: mmc3.pdf-0-Unnamed_0

Genes (43): CAPNS1, MT-CO1, TMUB1, UBTD2, MAPK3, CENPB, SYNCRIP, H2AC14, RAC3, PPP1R9B, MAP2K7, ACVR1B, ZNF428, OAZ1, GADD45A, TSR2, SNX8, RHOB, ZNF768, ATXN7L3, ARL15, RARG, SOCS5, ZSWIM9, NFE2L1, CHTF8, HOXB9, GNB1, STC2, ELFN2, SLC7A5, ILRUN, MT-CO2, FBL, TAF15, ARHGAP5, ZBTB7B, HNRNPAB, TCF20, HDGF, HNRNPA3, FOXO4, MT-ND3
Column: mmc3.pdf-0-Unnamed_1

Genes (32): CCDC9, FKBP2, C6orf47, TOMM20, AMZ2, IRAK1, PFDN2, DLG1, SLTM, TC2N, ATRX, CTSZ, ANKRD18A, HNRNPA1L3, GTF2A1, PHF23, RAP1A, PBX2, AP1S1, TRAPPC3, TRIM25, ERRFI1, DDX3X, BTG2, PHF10, HNRNPA1, DAZAP1, HMCES, TNPO2, MBD3L2, P2RY11, JUN
Column: mmc3.pdf-0-Unnamed_2

Genes (28): GRK5, AIDA, HMGB3, RBM17, PDCD4, ARF6, HMGN1, MID1IP1, SFPQ, JADE3, ANP32E, LYAR, ARLN, HOMER3, NASP, RASSF3, RPA4, POU1F1, HCST, PDIA3, THRAP3, ARHGEF12, KRTAP4-3, BAZ1B, LAMP1, PPP3CA, MAX, DTNBP1
Column: mmc3.pdf-0-Unnamed_3

Genes (24): GOLGA6L10, RAD23B, PPP1R8, FAM90A5, TSLIG3A, UGT1A10, SPOPL, KLF16, NRARP, HYOU1, CAVIN1, UBQLN4, HNRNPR, HSPD1, DUSP4, LSM14A, ERBIN, H1-4, RAB35, TSR3, CHD3, WBP4, YWHAE, CDKN1B
Column: mmc3.pdf-1-BCLAF1

Genes (24): FRA10AC1, RCC2, DYNC1LI2, CNOT6, LTBR, TMED9, BCL9L, RNF145, UPF3A, CDX2, PTMS, ZNF609, ENAH, PIP4K2B, IFFO2, AEBP2, BRK1, PPIG, CCNG2, BCL2L2, ORMDL3, SNRPF, UBXN7, GATAD2A
Column: mmc3.pdf-1-KRT18P53

Genes (27): SLC66A3, RAP2B, SMURF2, WDR82, EIF4B, KIF3B, NAP1L1, CCDC47, MCL1, KDM4A, GAR1, ING2, PIN4, B9D2, CHTOP, ETF1, HMGB2, ZFYVE9, HMGA2, YBX1, CHMP4B, PHF5A, TXNIP, EHBP1, NCKAP1, CRTAP, TRIP10
Column: mmc3.pdf-2-ZBTB6

Genes (27): PUM2, LMNB1, UBE2S, KPNA4, LSM14B, FMR1, PTMA, VKORC1L1, WBP1L, PPP1R15A, NUCKS1, FAM3C, HMGN5, MYL12B, IGF2BP2, RPL26, RPL36, SOCS7, CBFB, ZC3H7B, H1-5, CCDC107, HNRNPD, YWHAG, KMT2D, HNRNPH1, ZC3H13
Column: mmc3.pdf-2-HDDC2

Genes (24): KLF5, GNAQ, APH1A, PSAT1, PFDN6, ENSA, HNRNPM, SAP18, MED1, DDIT3, ARRDC3, NCBP2, HSPA5, SASH3, PCNP, SDC1, EIF3J, GJB2, DDX6, HNRNPDL, KRTAP27-1, RAB40AL, CCNT1, UTP3
Column: mmc3.pdf-2-TNPO3

Genes (26): LRRC59, CEBPG, CTSL, BCL2L1, ARPC1B, RALGPS2, FOXB2, RPL27A, OR2A25, PRR7, MSI2, DEFB127, EIF3C, ARF5, TRIM44, ASNS, PMAIP1, KIF1C, HAPSTR1, DDX21, TRA2A, UBE2H, PPP1CB, NUCLEOLIN, TARDBP, HSP90B1
Column: mmc3.pdf-3-IPO7

Genes (24): ZNF830, PURB, PPP1R11, SLC7A1, SPRY4, BRD2, POLR2J2, CDV3, RPL11, KRTAP10-10, RAP2C, RBM8A, EIF4H, SDE2, RGP1, CRACD, SLC38A1, LYZ, ZBED2, EIF4A2, UGP2, HIPK2, CANX, ZMAT2
Column: mmc3.pdf-3-RP11-169K17_3

Genes (25): SNX12, ST13, SYNPO, SEPHS2, PTP4A1, SLFN5, PRB4, YKT6, VGF, PPP1R14C, KLF13, TMEM263, HMGCS1, SMIM15, UBALD2, ARF3, ALKBH6, MAP4K4, KLHL11, TFCP2, UBP1, ALB, HNRNPH2, YAP1, ZNF326
Column: mmc3.pdf-3-SERINC1

Genes (25): CDKN2A, PEBP1, H3C12, CDC42EP1, MAFF, GATAD2B, HNRNPU, NCAPH2, MRPS18B, CLCF1, WAC, HOXB7, SERBP1, MORF4L1, PPP1R18, UGT1A3, CCDC71, ANP32B, SRF, PYCR2, ING1, BAX, MAGEB10, VMA22, B4GALT5
Column: mmc3.pdf-3-KPNB1

Genes (29): RYBP, MLF1, KCND1, TMEM151A, PCBP4, MRPL28, RNF6, ID1, H4C11, ZNHIT6, BCAN, WDR43, RAC2, C1RL, RING1, USP27X, GP1BA, ZNF581, S100A9, STK16, TOP1, PVR, NTHL1, MXRA8, CLK2, TNNT1, TRIM72, ACTR2, BBC3
Column: mmc3.pdf-4-RP1-20N18_4

Genes (32): TPGS1, SERINC2, DDAH2, CPSF7, ZNF514, C1orf122, TEAD2, MT-ND4, SAMD1, NAB2, PITPNA, WARS1, ZNF747, PYCR1, TBKBP1, TCFL5, ANXA2R, ENTPD2, MCRIP2, LIG4, PHF7, IBA57, MT-CYB, RPL17, SLC2A8, CD58, DEF8, SNRPE, NOL3, RAB21, CHTF18, SLC1A5
Column: mmc3.pdf-4-AL355490_1

Genes (34): WWP1, PRR14, H2AC13, ENKD1, ZNF580, TRIP6, ISYNA1, CD37, KLK7, CNN2, PGAM5, TRIM17, MXI1, H4C2, FEM1C, SHANK3, HES6, SURF1, BST2, PABPN1, GPIHBP1, RAB4B, VEGFA, GET3, PAQR7, DEDD, TMPRSS9, AXL, FAM111A, NLRP9, KNOP1, CBX4, GNG3, H4C12
Column: mmc3.pdf-4-PHPT1

Genes (32): SART1, RNASEH2A, ENO3, ARHGEF1, BCAT2, H3C4, NAB1, POLR2H, LIN37, ZNF205, C11orf24, MBD3, TIMM13, DPH7, ALDH16A1, C19orf12, GJC2, NIT1, DBNDD1, MRPS2, RPL41, KBTBD2, HEXIM2, RAB13, SLC25A11, SELENOW, SLC3A2, ATF6, MAPK11, TMEM164, DDN, SLC25A28
Column: mmc3.pdf-4-PRICKLE4

Genes (19): AARS1, GALNT1, STX16, SELENON, PTK6, KHNYN, SLC39A1, MLPH, IQCC, FAM171A2, H4C1, CSRNP2, HOXC6, TDP2, PYDC1, SSTR5, SEMA4C, DDR1, DPH1
Column: mmc3.pdf-4-SS18L1

Genes (27): CPSF2, CPSF7, DAZL, AGO4, ALKBH5, AGO2, AKAP8L, BIRC7, CPSF3, AGO1, CASP3, BCL2, AGO3, AQR, CPSF6, CPSF1, CSTF2, CSTF2T, BCCIP, CPSF4, BCL2L1, BUD13, BAX, DDX24, CASP8, AGGF1, NUDT21
Column: mmc5.pdf-0-tarName

Genes (29): EIF3H, EIF4A3, DDX6, EWSR1, SELE, KHSRP, DDX55, FXR1, FTO, ELAVL1, FMR1, FAM120A, FBL, FUBP3, AGO1, DDX59, FKBP4, DGCR8, DDX54, DKC1, EED, EIF4G2, FXR2, EIF3D, EZH2, GAGE6, DHX30, FUS, FOS
Column: mmc5.pdf-1-DDX3X

Genes (26): GNL3, RBMX, HNRNPU, MSI2, IGF2BP1, LSM11, MOV10, MATR3, MBNL1, JARID2, IGF2BP3, GRWD1, MBNL2, METAP2, HNRNPF, HDAC9, HLTF, LIN28B, HNRNPK, HNRNPUL1, GRSF1, IGF2BP2, LARP7, LARP4, GPKOW, ILF3
Column: mmc5.pdf-2-GEMI5

Genes (26): RBM22, QKI, NOLC1, RNMT, PTBP1, NKRF, RBPMS, RBM15, RBFOX2, EIF2AK2, PPIG, NOL12, PPIL4, RBM10, PSPC1, RBM5, MTPAP, NPM1, RBM47, PABPC1, PUS1, PRPF6, RC3H1, PUM2, PCBP2, CDC40
Column: mmc5.pdf-3-NCBP2

Genes (31): SBDS, SUZ12, DIS3, RTCB, SLBP, SMARCA4, SRSF2, SLTM, SND1, SFPQ, SERBP1, U2SURP, SRSF6, SP1, SRSF9, SMNDC1, SUGP2, SF3B4, POLR2G, SAFB2, SF3A3, SF3B1, SRSF5, NSUN2, SRSF7, SRSF1, SUPV3L1, SRSF4, SPPL3, SRSF3, RPS3
Column: mmc5.pdf-4-RNPS1

Genes (24): XRCC6, SLC3A2, WDR33, U2AF1, XRN2, TNRC6C, TRA2A, TIA1, ZC3H7B, UCHL5, TNRC6B, TARBP2, TNRC6A, TARDBP, ZNF622, XPO5, U2AF2, YWHAG, FASTKD4, YTHDF2, YTHDF1, UPF1, TLR4, TIAL1
Column: mmc5.pdf-5-TAF15

Paper: PMC11465047 (part 2 of 2)
